Paper: PMC12284374 (part 3 of 4)
Source: Rummagene, which extracts columns of genes from supplementary tables. Genes are given as human symbols even where the study used another organism, and not in the table's order.

Column: mmc3.xlsx-Table_S3-Unnamed_71
Genes (2287): HOOK2, JAGN1, TOB1, IL6ST, MEF2D, EEF1B2, TBC1D2B, WDR45, COPB2, NLRP2, UXT, HES6, SPATA1, LAMP2, CABP4, ZER1, PRKAR2A, ORC4, LIPA, TSPYL5, NSD2, MFGE8, ADTRP, ARHGAP18, STIMATE, POLR2L, EEF2, H4C11, PABPC1, SCT, ATAD2, IZUMO4, RBBP6, RCN1, TMEM217, MDN1, UBE2A, BCAP31, CMKLR1, NT5DC1, SLC39A14, TSTD1, SLC2A3, APAF1, RPN2, PHF1, ATP6V1F, RBM47, TRAPPC2B, ARHGEF39, RPL10, CD2, ZNF34, ANKRD27, PRDM1, FBXL3, SIKE1, GSG1, ALDH2, SMG6, CLPP, ETV3, SEMA5A, RPL11, TCF25, BUD23, C5orf47, ZFHX3, CMTM4, MSH3, POP5, ATF4, KHDC4, IDS, CSNK2B, CYP2S1, SEM1, RPS12, NDUFAF4, ELOVL2, CKAP2, TRA2A, AGPS, HNRNPH3, HIVEP3, UCHL1, ID2, GPR65, XPNPEP3, SELENOF, SH3BGRL3, MED26, RALA, PSMB10, MMD, WDR26, NAE1, CNR2, SLC12A3, PIGQ, CSKMT, P2RX1, CSF1R, CYP1B1, BOLA2, S100A11, HECTD4, PPP3R1, NSMF, TGFB1, FAS, GTPBP1, CRTC2, GPR68, NME8, TMTC3, HMGN3, CCND2, PDE4B, IFI30, NDUFA13, LILRB2, PRPF3, PSTPIP2, ACADVL, LSS, HINT1, EML5, AAMDC, PDE12, PNRC1, TNKS, TVP23A, NQO2, POFUT3, PFN1, MED9, EEF1D, NUFIP2, PIGK, HLA-DOA, SLC1A4, ZFAND6, RIMS3, HSPA5, RNF121, CELF1, CTSC, RBM27, RPL13, RACK1, PTRHD1, PRSS51, TPT1, CYP7B1, FOS, GPR146, MED10, GIGYF1, RILPL1, ZFY, TTC27, TDRD12, ATP5F1D, S100A13, PHEX, TSLIG2, TMEM179B, EFCAB9, NCOR2, ACTB, ARHGEF6, SGTA, ADAMTS18, ISG20, DMXL1, MRPL19, CCDC43, ZNF446, DEXI, FAM162A, MRPL47, CCDC88B, CD82, INPP5B, SLC35F3, PCED1B, CCNY, SH3BP5L, NIPA1, C2orf42, CAV3, USP20, CREB1, DPP7, ENTPD7, MRTO4, ROMO1, HELB, MYCBP2, RIMBP2, OPN3, LAMP1, MTFP1, GPR157, BEAN1, MZB1, KRT7, KCNN4, KMO, MLXIP, REEP1, KLF6, MYNN, ZNF487, PSMD7, PPP1R37, ZBTB1, SDR42E2, GBP3, TRPM2, CHKB, GPR35, PARP15, SIPA1L2, RAF1, KLHL6, ZNF280C, EBF1, CARMIL1, MAPKAP1, PRH1, CITED2, ZNF350, RBMX, RPS13, CLHC1, COX5B, ARL5B, DSG2, RBM4, TIMM9, PLPBP, N4BP2, HLA-DRB1, COX18, TEKT5, LPAR4, ACAA2, CDH1, TBC1D9, LILRB1, CYP51A1, CCDC144A, DPYSL2, MCOLN1, UBB, MOB3B, EPDR1, ARL17B, B3GNT2, CXXC5, IP6K1, CDK5R1, LCP1, LAMTOR2, POLR2H, CHTF18, ADIPOR1, COMTD1, ARID2, CCDC170, GALNTL6, COL19A1, HOMEZ, NKTR, NAGS, ANTXR2, NUCKS1, ABHD17B, TBL1X, SRSF7, METTL1, MRPL50, EMC2, IER2, SOCS5, JUP, FBXL5, KLHL21, CUX2, NOB1, ABCE1, DNAJC5B, WDFY4, MVP, RPS16, PLEKHO1, GNLY, NAPG, RPLP0, STK10, N4BP2L1, LMAN2, GNAI3, VAV3, PGD, SMAP2, ECHDC2, FXYD5, LAGE3, PFDN6, PIBF1, TPM3, TYROBP, MMAB, WIPF2, ZNF718, TMEM201, NFIX, UBE2Q2, MTMR14, GPM6B, EMC1, GOLPH3, PKP2, COG8, VAV1, ZNF652, CENPH, CTTNBP2NL, MT-CYB, MBTD1, MALT1, UTY, SMARCA1, STX8, YBX1, CD86, KLLN, REV3L, PCDHGA6, CRYM, SIGLEC6, DDX55, LINGO1, SYCP1, POLD4, PGAM1, SOCS1, ENG, ZNF92, DRC11, MRFAP1L1, NUDT21, CCDC14, ANKRD17, CAV1, IL17RD, PCBP2, HERC5, STX6, SREBF2, COX7C, ABCB9, SLC66A1, ANGEL1, DECR1, MAP4K4, H2AZ2, TMED5, MEF2C, SRRD, HAGH, MTHFD2L, BACH1, HELZ, HAUS3, OSER1, ZNF385D, APOBEC3F, ITGB7, PARP4, LMNA, ZNF326, EMB, PTS, PRMT1, ZNF100, RPS25, ZNF419, GNG7, CTSS, LZIC, ERGIC1, ADAM28, ZC3H13, YWHAE, PCNX1, SRPRB, FCHSD1, ALDH1L2, PTBP2, CBX4, PBRM1, IFI6, H3C12, ABLIM1, CXCL8, CINP, NDUFA7, POGLUT1, NECAB3, SLC25A5, RPS19, ZCCHC17, RPRD1B, CA3, FN3KRP, TOX, CCT6B, FRRS1, TPP1, TOP3A, SPCS1, DESI2, NUP54, ELOVL5, IL3RA, DEPP1, ARPC2, DMAC1, RPS27, RBM22, PRPF38A, SMIM3, ZNF587, THG1L, SLAMF7, ISCU, PLEK, RELA, SEL1L, RGS13, EXPH5, FTL, SCX, RBKS, PATZ1, DRC3, GZMA, EEF1A2, IGFLR1, RPL23, TPK1, RASSF1, GRK4, GRB2, SHMT2, CLIC1, VAMP8, DOCK10, P2RY10, CYBA, AFF3, DENND1B, IL18, TAF1D, ZNF256, ATOX1, DNAJC8, SCD5, EPHA4, TXLNA, DNPH1, RPS9, TTBK2, TFB1M, YY2, GSTK1, MAML1, LY75, ANKRD44, PPFIBP2, ATRNL1, SAE1, STK24, CNOT2, SIRPD, INSL6, STARD10, METAP2, CSRP1, ZFAND2B, FRMD4B, CHLSN, TAF10, CRIP2, BRD8, RAB3GAP1, PRR14, ADAM19, CACTIN, CCAR2, RABAC1, SMURF2, TYMS, PSME1, ARSK, RPL19, ZNF506, STIM1, APRT, CHPF2, EIF4G1, SETD2, KLHL15, PALM2AKAP2, GRIK1, LASP1, CCDC106, IL6R, DRC8, GALNT18, CCDC138, ABITRAM, PRDM4, IGSF5, RPS4Y1, ARHGDIB, IGF2BP2, INTS6, RUFY4, FDPS, SSR4, RIC8B, PDLIM1, LYN, KIAA2013, SETBP1, RPS18, VIPR2, STRIP1, SPATA22, C17orf67, ZNF83, ILF2, CLCN3, IFITM3, TRIM52, GBP4, SDHAF1, COX6A1, SETX, VAPA, SCN9A, UCP2, KLHL29, HLA-DMB, RTF1, RNF181, SIGLEC7, GFM2, NEK7, FEM1C, UPF3B, USP46, RHOH, SEPTIN9, CLDND2, GLT1D1, USF2, RSRC2, ZFAND5, RIOX1, PDAP1, ANAPC11, ZBTB2, SEC11C, PDHB, DCTN6, H4C8, VAMP1, POLR1B, ZNFX1, HLA-DQA2, RRBP1, CCDC107, BLK, MRTFA, TMEM8B, HINT2, CST3, CFL1, GADD45B, IRF8, RASGRP1, ARL4C, RTF2, ZSWIM4, ANKRD28, RNPEPL1, EIF3I, C2CD5, COX4I1, CCDC146, ZNF28, TRPM7, CRY1, HLA-DQB2, CCDC110, ROR1, GSDMD, GPX7, TRIM24, NBPF11, ROBO1, GTF2E2, KLRC2, PPP1CA, NEDD8, ZBTB35, PLCB3, SEMA3A, SH3BP5, IFT56, MAPK3, TRAF6, JAG1, ABL1, UBE2E1, PCDHGA12, CACNA1F, TALDO1, EMID1, VPS29, PDZRN3, STAT1, EIF3K, POLR2A, MACROH2A2, TUBGCP2, TMC8, USP16, NPIPB5, DLG4, POLE3, FAM114A1, UTF1, SFPQ, LEPROT, TOM1, ASAP2, EME1, MRPL3, STIM2, BLVRA, PFDN5, SIRPB1, ACKR4, COL24A1, FANCF, TCTN2, LSAMP, TMEM222, PLAAT4, DUSP22, CHAF1A, HMSD, AK3, CTBP2, COXFA4, MYL12B, NTAN1, RPS4X, TSTD2, KIAA1549L, FBXW5, LAMTOR4, DAP, ARHGEF28, NOC3L, CC2D2B, PLEKHG1, TMEM268, CAPN3, TMEM156, DMD, MGAT5, SSNA1, ACAT2, DDR2, LTB, DSCC1, TYMP, MT-ND5, PPP1R21, PDIA3, SALL2, CDK1, UNC93B1, HYI, ATP8A1, LIMK1, IFI27, HLA-DRA, IFIT1, ZFAND3, C9orf72, RAPGEF1, TMSB10, ANKRD49, NABP1, BTF3L4, PYCARD, PNPLA8, PBXIP1, FAM227A, CDKN2D, DOCK5, S1PR1, RPP38, DDX21, TBXAS1, DDX10, CECR2, MT-ATP6, TLR10, TAF1C, COL9A3, RABGEF1, SCD, GPR84, WBP2NL, ERICH3, WDR27, PSMA7, LAPTM5, PCDHGA8, EIF2S2, MIDN, WARS1, ZNF595, BTBD6, DCXR, SIT1, ZNF273, NKAPD1, HAL, HIPK2, BZW2, AP3B2, SLC45A2, PLEKHS1, H3-3B, RB1CC1, SCARA5, IDI1, CLDN14, LSR, PPIA, PSMB8, GGT7, GAN, CHM, ZNF263, WEE1, NUDT18, MYT1L, TYW1, MMP12, CFAP100, GCHFR, ACP5, LRRC8A, VRK3, VCAN, TMBIM6, IST1, RIC3, PABPN1, SNTB1, FBXO2, SLC39A8, RPRD2, TJP2, FDFT1, SMPD3, CDKN3, MEN1, EFHD2, RPL10A, FAM216A, DECR2, ARPC4, FXR1, TCL1A, APBA1, CD84, EML4, MICA, CMTM7, KHK, WDR91, SEPTIN6, MXD4, NUP35, WDPCP, DBR1, EPB41L5, C5orf34, FRMD5, PKM, HIBADH, PSMB9, CTDSPL, WBP2, AASDHPPT, NFIC, CTH, CCDC102B, HOMER1, PRKN, NFAM1, CCT3, SLC45A4, ZNF561, ZC3H12A, TPI1, KRTCAP3, NPIPB13, CD74, PNPO, UNC79, RPSA, ZC3H11D, CCL20, TMED8, PLAC8, PRR5, WDR43, SLC15A3, ITM2A, GSN, CEP126, NIPSNAP2, GBA1, BLOC1S4, BORCS8, MOAP1, OXR1, PCYOX1, ITPKB, CDC123, ITPR2, RNF115, ATXN7, FXYD2, LHFPL2, PCNX3, PRP4K, TNFRSF18, RPS27L, HERC1, RC3H2, VEGFB, NDUFA3, DCTN3, CYSLTR2, IL18R1, CTSA, PIP5K1A, SNRPE, HEATR1, P2RY6, NDUFAF3, ZNF225, MROH9, API5, RPS15A, U2AF1L4, OCM, POLR3GL, RALB, DHX30, SPDYE6, BST2, RHEBL1, SMIM19, ARMC8, ARHGAP25, ARPC1B, GPANK1, FANCC, ABCG1, PTPN9, NEDD9, CNPY2, RPAIN, IFI27L2, FBXW11, PSAP, RUBCNL, KHSRP, SERPING1, COPE, CD38, FANCD2, ENDOG, PLXNC1, SFTPA1, ALG11, KDM2A, TXN, TAF4, HLA-F, FAU, TJAP1, USP7, KANSL1, RTN4, STAU2, INTS4, CDKN1A, DCTN5, KIF9, SEC24A, DGKB, XRRA1, DBI, PTGDS, ITGB8, CD55, TANK, ZFPM1, CMIP, MX1, PSMD5, GSTZ1, RCHY1, CD40, HMGN2, ZNF708, MICAL2, ATP1B2, DNASE1L3, LRRK1, AKAP13, BTN3A3, TMEM14C, HMCES, UHRF1, POLR2F, PSMB6, ZKSCAN8, TSKU, HMGB3, H2AZ1, PLAAT3, BLM, FUNDC2, TNFSF13B, INSYN2A, NDUFB8, SVBP, NDUFA11, ARIH1, GSKIP, ZNF615, FAM222B, SMIM24, DOCK2, CCDC40, LIMCH1, PSMD2, PSMD9, NUDCD2, LRRC56, SERPINB8, CCR10, SMARCB1, TMEM97, MAPKAPK5, SLC25A22, MRC1, ELOVL7, TMEM204, HMHB1, NAPRT, HERC3, BMP6, ATXN7L3B, NLRC5, EEF1A1, SRPRA, RANBP3L, SLC5A3, DRAM1, PSMD12, SEPTIN7, SH3KBP1, QPRT, POMC, TXNL1, PPRC1, CYBB, PADI4, E2F4, H2BC13, CAMK2D, ERP29, BRI3, SFT2D1, RAB13, GTF3C3, LAIR1, GAR1, THOP1, KIDINS220, IFRD1, S100A6, LILRB4, KLRC1, IL2RG, WNT9A, PTPRE, PTPN2, RAC1, DDTL, MFSD8, ALAD, HLA-DQB1, EIF2B4, SMIM29, FKBP8, CD109, HSD17B8, SRGAP1, NR4A3, NRXN3, CEP76, POLQ, TET1, H2AC14, FBXO33, CIAO2B, FEZ1, ABCF1, SFMBT1, MDK, TRMT10C, KIAA1586, BIRC2, EPRS1, CSRNP2, DNASE2, FAM219B, GPBP1L1, SEC22B, ARHGAP24, F11R, LY96, CAVIN3, SWT1, PPCDC, CCL4L2, AHNAK, ATRAID, WHRN, JAML, NUBPL, MOXD1, UPK3BL1, COX7A2, CHCHD5, P3H2, RSKR, MARCOL, SLC7A1, FAM169A, BTG1, UBXN7, SH2D3C, TPRKB, HAUS4, CSF2RB, SLCO2A1, ARRDC5, MSMO1, PARP1, CSTB, SNRPD3, FAH, SMDT1, MATN1, MARCKS, FGD6, HMGCS1, SUSD1, FADS1, OSBPL3, DHODH, BCL9L, FRG1, PIK3CG, RPS3, INSR, FCER1G, TBC1D13, LRRC2, TOLLIP, ANXA4, MAGOH, TM7SF2, TIPARP, PLCE1, MS4A6A, MRPL1, COX10, MGST1, SPCS2, ATG16L2, CEP95, ABCA6, CHST10, TGOLN2, SESN2, MAD2L2, GPR155, NPC2, SERGEF, ST7, TRIM61, MBLAC2, FHIT, ITGB1, ABCA5, GRN, CAPSL, SLC25A29, GAB1, NCBP2, ZNF121, RPS6, STYK1, LNPEP, POLR1H, HUWE1, KIAA1958, LRRC26, ENPP2, DNAAF10, AKT1S1, EMP3, VANGL1, MED6, ZWINT, CTDP1, GNPDA1, SRP14, IRF2, NFATC2, RPL8, NFKBIZ, RPL5, PRDX5, COMMD4, SNX3, EXOC4, COBLL1, KPNA2, LIMA1, ZNF668, RILP, TM4SF19, MYL6, SLIT2, COPS6, USB1, PPP2R2A, CCNG1, CAPNS1, SSR2, RORB, CYRIA, SNX20, HLA-E, SLC25A1, CBX3, PTGR2, WDR54, REPS2, ALKBH2, PCK2, HSPB1, LOC102724023, FBXL22, MCC, PPM1D, IDH1, MAP3K5, LANCL3, PHPT1, FAM13A, GXYLT2, KBTBD2, PAIP2, HRC, DIAPH1, AGO3, GPR183, ECI1, PRRG4, DCAF7, ZFP57, IDH3A, TFCP2, PTBP1, IFI35, RGL1, ZBTB7C, ADARB1, TBC1D5, RHOC, TNFSF12, TCF7L2, CCL3L1, AEBP1, WNK1, GPX4, THEMIS2, PI4K2A, GLIS3, ALYREF, TMEM63C, GPR55, INCA1, DEGS1, MRPS16, LPXN, HEXIM1, PRCD, WASHC2A, TBC1D22A, RGS1, SFTPB, SIL1, PPP4R3A, GOLGB1, BUB3, KCNE2, ALG2, RIPOR1, PDE3B, ACTR2, H2AC11, AKAP17A, YWHAG, SUMF1, TGFBR3L, WAS, PRKCE, RABIF, PLIN2, GLYR1, SELPLG, CDH2, CARD11, G6PD, STRBP, CD69, PIK3C2G, SNURF, SERTAD2, MVD, ENY2, POU6F2, ZFPM2, ARL2, ERRFI1, PMCH, ZNF696, LAMP5, CCDC18, NUDT1, KLF10, EIF2B3, RPL3, RABGAP1L, LONRF2, PSMD8, WASHC3, FBXO32, PRMT9, ARHGAP15, ERG28, MYBL2, TRPT1, NARF, MAPDA, TRAPPC6A, FBXW12, ALDOA, PPP1R1C, TRMT10B, LDHA, ZNF112, GNG10, SCN2A, RBM17, TIMP3, PRKDC, FHIP1A, UAP1L1, CD300LF, C1orf198, TUBA1B, ITM2B, PLD2, SQOR, MT-CO2, RBM15, COMMD1, PFDN4, PPP1R11, RPL29, NDUFB11, MEA1, FBXL7, SYT16, RBM15B, MN1, CNMD, BNIP3, PPP1R8, RPL36AL, ARL6IP5, FOXJ3, ZC3H12D, DAPK3, PRPF19, MYDGF, TTC7A, GAB3, MCOLN2, TCERG1, RPS8, SIRT3, SH3TC1, MBD2, IRF2BPL, GUSB, EEF1G, RPS2, GLIS2, MIF, ATAT1, STOX1, FEM1B, RPL41, CENPB, PPIB, COG1, COX5A, FAM90A1, MRM3, MTG2, SH2B3, RHEX, UQCC4, CRLF2, U2AF1, NAA15, LNPK, STAU1, UQCR11, UCP3, KLHDC10, ISCA2, SUMO1, AXIN1, YTHDF3, HLA-B, EMSY, RPS5, PARVG, FSD1, SGCE, PHETA1, SURF6, OST4, CYTIP, RAB4B, ZNF709, WDR7, ESR2, TLN1, MT1G, CNTF, ABHD14A, RPL22L1, P4HB, ADAT1, RPUSD1, DNAI3, IQGAP2, TUNAR, MCTP1, TMBIM4, TARDBP, FLG2, POLG2, SCAF4, ARPC5, NFATC3, PPP1R7, A1BG, SPIB, SPSB1, DAPK1, PGLS, DDX27, SORBS1, GALNT3, XCL2, ACOXL, VILL, RPP21, MPC1, ATOH8, ADCY4, CDKL3, PDIA6, NSDHL, OCIAD1, NR4A1, ATP5F1E, H4C3, ATP6V0B, GPATCH11, ACAA1, ZNF281, RAB26, CRYBB2, NUP210, RBM25, ZZEF1, MED23, SYNGR2, ADORA2A, VPS13C, ANXA7, SLC40A1, DSE, CYP26A1, SMG7, IFI27L1, BLOC1S1, PACSIN1, CCDC167, FAM107B, U2SURP, ARHGAP5, SEMA6C, CACYBP, PLBD2, SSU72, COXFA4L2, CTBP1, TNFRSF25, SMAP1, MECP2, ARFGEF1, RPL21, NTHL1, ITGA1, HSD17B12, TNK2, CASP9, IER5, OAZ1, SMIM14, RPS6KA4, ST8SIA4, ANXA2, LFNG, SSBP2, GID8, PAQR6, SREK1IP1, ODC1, ACOT1, FCGRT, EXOSC3, HLA-A, TBC1D3D, TRIP12, MGST3, ATP5MK, CYB5B, SOX4, UFD1, GINM1, HRAS, RUNX2, GAPDH, AMD1, DNAJB11, PPDPF, EID2, MYO9B, NT5E, TMSB4X, PPM1G, BPTF, SYF2, HLA-DPA1, RBMS3, TYW3, FGF12, CRIP1, RPLP2, PLAGL2, ST8SIA5, HNRNPH1, SAMD9L, FAM13B, TAP2, PSMC6, EPOP, UBA52, GNG4, UBAC2, ODR4, LPCAT4, RRP36, PSMB4, JUNB, TP53, ZNF284, PDLIM5, ADA2, NBAS, ABTB3, SFMBT2, ZNF511, UAP1, NUDT7, CA5B, TRIM11, POR, RPL7, DYRK1A, METTL2B, ZNF623, UFC1, RAB30, CCDC120, GLIPR1, ADAM10, ZSCAN22, REX1BD, HOXA4, ATF7IP, NOL11, AURKA, PHF13, CCPG1, SELENOH, MSL2, LIAT1, UVRAG, UBN1, TASL, EIF4G3, RNF227, SH2D3A, CD3E, EIF4B, BLNK, RAB21, ANKRD12, SARS2, MIA3, RUFY3, DSCAML1, SSH1, HLA-C, H6PD, ANTXR1, EVI2B, LGALS12, SERPINF1, BTN2A2, TMEM150C, BRD2, TSLIG1, CROCC, UTRN, RPL18, HSF2BP, DPYD, TP63, RPS14, SIRT7, SULF2, TNFRSF1B, TM6SF1, ABL2, NGLY1, RNF144B, ATP6V1H, PRSS3, CD81, TMTC1, DUSP28, MTPN, TRIOBP, MT2A, DESI1, GSTP1, ZSCAN18, MLF1, TPP2, GALNT1, DYNLL1, IAH1, DNAJC15, ISG20L2, KCTD2, TNFRSF11A, LARP4, NOLC1, TWSG1, EPS8L1, DDX3Y, RPS15, MICOS13, GPR160, PAK4, SLC25A16, TENT5C, CIITA, TACO1, SMIM35, HACD1, APOBEC3A, MAK, MBIP, ZSCAN2, LIF, DCAF16, ANP32E, RPL13A, SERPINB10, SH3GLB2, SDC4, RSPH4A, BAG6, TWF1, BRD1, PPP1R2, C20orf204, PRSS48, RBFA, FLNA, G3BP2, OGDH, NIPAL3, NPIPB4, DTWD1, METTL16, SRA1, GPR85, SCLY, RASSF5, PRELID1, RNF40, REEP6, TRIAP1, LRFN3, AKAP10, MAPK9, EZR, RSRP1, SMTNL1, CDKAL1, ABAT, SNX29, MMP25, DDX28, SLC4A5, ITGAM, TMED9, MRPS6, PGM1, CD8B2, PLEKHG6, C1orf56, TPRG1L, MT-ATP8, C4orf36, THOC1, HEBP1, PCLAF, ECHDC3, SLC44A1, USPL1, FDX1, NAGLU, ALDOC, RPLP1, RPS10, METTL4, MT-CO1, PDSS2, TTF2, PAM, RPL28, FAM32A, TMEM51, UQCRC2, KDM5B, APOC1, SLC35D1, MARCKSL1, C1orf122, PCDHGB6, OCRL, SERPINB9, RFLNB, BCAT1, ITM2C, CACHD1, SIDT1, PALD1, RPUSD2, SAXO2, MRPL41, RPS6KA2, ZNF461, ABHD10, TMEM160, CDCA8, PREX1, PTPRJ, DYNLT1, SNX9, LDLRAD4, CD4, MIGA1, RPUSD4, LRRC17, BMP2K, GCLM, ING1, PDE10A, IL4I1, ENO1, IVNS1ABP, PTCRA, ZNRF1, DHRS7, S100A4, EDNRA, PIK3CA, AGPAT3, THRAP3, RASGEF1B, CTSZ, FASTKD2, NKG7, TBC1D12, BCCIP, ERLEC1, ZC3H8, PLTP, KCNK1, NXT1, RXFP1, COX8A, MRAS, CNTNAP2, POM121, ZNF655, TCAF1, SRSF6, DTX2, PIM2, EBP, ZNF43, SRSF2, RILPL2, SCG3, P4HA2, CAST, SLC25A28, WTAP, BLVRB, ZNF79, NAP1L1, ATPSCKMT, REV1, PDGFB, ATP5PO, TRIM28, LYST, SPOUT1, TRIM39, ZCCHC3, STMP1, RPS28, TFB2M, PHB1, CKS2, LMAN2L, ZNF584, FAM168A, DHCR7, CTSW, OOEP, RGS10, NIBAN2, TMEM101, STX16, MIER3, HSP90AA1, TIMM13, KLC1, CSF2, RELL1, HNRNPUL1, TTYH3, NDUFS7, ORC2, JAM3, ATP6AP1, AKT3, BAZ1A, RNF10, C19orf53, GNAS, MTURN, ZBTB7A, PGK1, XRCC6, CEMIP, GNMT, SPNS3, DEF6, ZNF420, BTD, PLEKHB1, C12orf75, MMP24OS, OFD1, SUMF2, SELL, FAM133B, KIF5B, MPEG1, ACLY, TNFAIP8, GABARAPL2, OTUD1, PTCD3, NUDT14, RPH3AL, GTF2H5, RPL30, EVI2A, TMED2, IFNG, EGR2, RPL6, SCAF8, RAB40B, MYL12A, PRKAR1A, NPIPA8, NMT2, ZNF486, SNX10, FNDC3B, COPS9, DNAJC3, ANKRD33B, COX6B1, BCLAF3, HNRNPH2, CGAS, SMC1A, FNBP1, TMEM205, MZT2B, UBE2G1, TIMM10, DDX19A, KCP, PLCG1, SH3BP1, MEI1, ZNF773, TNFRSF14, PMAIP1, DOCK8, C3orf62, YTHDF1, TARBP1, ACSL3, SDF2L1, CNIH1, NOTCH3, SLC9B2, DAAM1, NPLOC4, TNS3, LDLR, KAZN, EMC4, SCN1B, GALK1, RNF44, HNRNPA2B1, TUFT1, RPS3A, UBXN4, TMEM178A, IVD, MLEC, DRAP1, MTLN, C11orf24, TMEM11, PSME2, LY86, MESD, COCH, SCHIP1, HLA-DMA, SLC38A2, PRMT7, HSPA2, MRPL37, CRTAP, ATP6V0E1, HDGFL3, TSPAN16, RPL37A, FAAH2, ABHD12B, CCDC88C, HDDC2, KRT86, STARD8, USP9Y, NFAT5, LSM1, P2RY13, DNAAF11, SOCS3, CALM3, ZNF850, EIF1AY, NUCB2, FCHO2, ARHGEF12, AP1M1, WDR86, LILRA4, RHOT2, GRIN3B, SLC17A9, ZNF431, CAP1, GAB2, NCR3LG1, ZCCHC10, ANAPC13, MVK, JADE1, YWHAB, CCR4, MYL5, NCOA7, ZNF215, VDAC1, ALKBH7, SPATA2, AMN, MAGI2, ACSL4, FADS2, EIF4A3, PRKCB, RNASEK, ASB3, ELOB, TIMM8B, C5AR1, CPB2, CAPG, LMO2, PMVK, VTI1A, LIAS, ETF1, MKRN3, ENPP4, INPP4A, ANXA3, CD63, SNF8, CLEC2B, GLO1, NUP62, CDKN1B, CLMN, SDK2, FAAP20, GLA, TMEM33, CTDNEP1, WSB1, ERCC6, VCP, MTDH, CDK7, COMMD7, CHML, IMPDH2, FKBP7, PAG1, CD37, PDXDC1, RBM8A, SPATA2L, UBTD2, SUMO3, TSHZ1, STK3, MIB1, CCNF, CCNC, SAMHD1, MEST, CCL19, NXF1, CHERP, MB21D2, PRXL2A, LSP1, GYG1, ATF5, FRK, SPPL3, SYCP2L, SLC38A7, PANK3, E4F1, PFKL, DENND1A, MORN1, HAVCR2, HSP90AB1, IFNGR1, WWOX, VIM, RPS23, MCFD2, B2M, PLEKHA7, IL6, SRP68, FARP2, DNAJC16, PRELID3B, ZEB2, PARK7, PUM1, USP19, RNF103, PALLD, CRACD, ATP11A, TCEAL9, LGALS1, HIP1, SLC22A23, CEPT1, CHEK2, LEAP2, TBCA, CACNB2, CTSB, EIF2AK4, ZNF680, ACTA2, GRIN2D, ATP5MF, LRRC8C, SEMA6B, RWDD2A, PIGO, SVEP1, MBD5, TMEM191B, ZNF423, ZNF814, SLC39A11, RFX1, MAN1C1, CAMTA1, NAAA, GADD45G, TASOR, ATP5MC1, ATP6V1D, FAM91A1, MANF, CPNE3, XCL1, CD244, MRTFB, RAB11FIP1, ADAP2, HCCS, ZMAT3, MTMR10, MBP, NHLRC3, PRDX1, SLC46A2, ASAH1, KANTR, TTC36, ZMAT2, NME2, STK17B, ZFP36, CSNK1D, HNRNPM, LMAN1, RPS27A, ZBTB26, CSF3R, WASHC4, HMGCR, COXFA4L3, PLXNB1, YIPF4, CD44, C8orf33, ANKS1A, HSD17B4, SKAP2, ZFAND4, SEC61B, HEATR5B, WWC2, TOP1, ILK, TMPRSS11A, SLC43A2, CDC42BPA, MFN1, TRAPPC9, RNF7, ITGAL, EDEM1, BCL2L11, ZNF839, CTSH, CTSD, ZNF609, TSPYL2, PPIL2, CD68, ELMO1, MRPS26, ARL6IP1, DBNL, AUTS2, LSM8, RUNX1, OXTR, PLK2, HLA-DPB1, SP3, PICALM, PLIN4, CCDC88A, MTSS1, YWHAH, CALHM6, RPL15, SCPEP1, ADAMTS2, ATP2B1, NENF, FAM178B, MRPS30, TCF4, CANX, SMC6, CALR, CHST15, GLG1, LINC02798, COL21A1, TRIM21, PCYT2, MSRB1, SELENOS, UBE2S, EIF5AL1, GLCE, C12orf42, KIF1C, MRPL18, FUT8, CNPY3, OTULINL, MRPS33, NAXE, CHST11, RNASET2, MILR1, SAP30BP, TRAF3IP3, LDHB, BACC1, BLOC1S6, GTF2H1, RPL18A, PABPC4, WBP1, KCNC1, VOPP1, WTIP, CFH, GMPPB, LZTS2, SPTLC2, ARL2BP, ZNF808, GPAT3, KIRREL3, SNX18, GLI4, JDP2, SNRPB, RPL7A, CCDC38, MPG, HSPA8, PKNOX1, LGALS3, BACH2, SUPT16H, GPM6A, TRAPPC10, IL15RA, SEC61A1, SHPK, RDH11, ATP5PD, PPM1A, ZC3H7B, ICAM3, GABPB2, SAR1B, JUND, CIB2, CLN8, UPK3A, WAC, RGPD2, HADHA, BRIP1, ABCB7, BCL2L1, PNRC2, RPS11, GABRB1, EPHB1, RNASEH2C

Column: mmc3.xlsx-Table_S3-Unnamed_76
Genes (1513): RPL34, BTG2, EXOSC3, CSGALNACT2, OAZ1, PDHA1, TMEM263, DNMT1, PROSER1, BCAT2, FASTKD2, TSEN15, ACAA1, ITGA1, PSMG3, FAM177B, PAN2, PAOX, SLC37A2, RGS2, PANX2, MRPL40, OTUB1, ENDOD1, PKN2, PFKP, GFPT1, ME1, USP32, LEPROTL1, TPI1, PCM1, OGFRL1, ECHS1, PRKCE, ACTL6A, RPL23A, PLBD1, MT-ND4, CDKN1C, SRFBP1, CCDC142, WASHC2A, HYOU1, SBNO1, AFG3L2, CALM3, RNF10, INPP4A, MAGED2, RPL26L1, SLC39A8, TOM1L1, PAG1, CALCOCO1, HLA-DMB, SNAPIN, MAPK14, CLASP2, AKR7A2, MRPS7, GLRX2, ZNF786, AKAP11, SLC25A5, CSNK2A1, PGK1, RPSA, H2AC19, LAPTM5, RGS19, MYG1, PHLPP1, IL1RN, IMPDH2, STOML2, CD2BP2, ZMYM2, MMP12, FMC1, TVP23B, NDUFC2, CDK2AP2, MECP2, HSP90AB1, EIF3K, RPS18, PLRG1, UTP20, NARS1, KCNE1, SETD9, NIPSNAP3A, ATG4A, MRPL14, SCARB2, PSMC5, CMTM3, VAMP8, ATG7, DEF6, NSL1, LPXN, SDHB, SRP72, PILRA, IFI44, ATP6V1C1, ACOT9, POLR2G, MRPL11, RASSF8, USP45, ALDH3B1, ATF5, MRPL13, KLRK1, TRMT1, CKLF, SIVA1, TPT1, HEBP1, MRPS16, MED26, CCL18, EXOSC6, MPC2, IFIT3, LDHB, SPTAN1, RAB4A, RGS3, COMMD1, ENO3, MRPL49, MARK2, IFTAP, GRK5, SAMSN1, ALG11, SF3A1, AQP9, RPL36A, CTTNBP2NL, RPLP1, RDX, CAMKK1, ZYG11B, EPRS1, CASP8, CYB5A, TDP2, HAVCR2, SDCCAG8, SYVN1, JUND, RPS10, FARSB, ZNF331, LAMTOR4, TMEM60, FFAR2, BBX, GOSR2, NFKBIB, MRPS17, PLPBP, LRSAM1, LDHA, CFAP410, SPHK1, COX5B, RPL7, LRRC41, SNRPF, URB2, DCK, FGFR1OP2, DDX59, ATP5ME, MCTP1, TNFRSF1B, LGALS1, PRPF18, NOP16, FBXO48, RPL22, RABGGTA, LITAF, RANGRF, MBTPS1, PTMA, MIF, PMP22, HLA-DPA1, ETFB, PSTPIP2, RPL27A, RPS3, DPF2, ATP5MC1, SFXN4, BORCS8, PPIB, ASTL, CD300A, C1orf162, TSC22D1, EIF2B2, ICAM1, EREG, ZDHHC3, RNF149, C5orf63, PIK3R5, AGPAT3, RPL39, ZBTB5, FAM184B, ALDH1L2, PTPN11, SEC61G, RPL3, UQCC5, POLR2F, ZKSCAN2, TLE4, LCLAT1, AASDHPPT, VARS1, SNX10, IQCJ-SCHIP1, ALKBH3, TTC27, MAP3K8, HACE1, RPS15, NBL1, TAGLN2, CD274, MPPE1, PHC2, SSBP4, PTTG1IP, BLMH, DCAF6, CNTNAP5, MZT2A, GNL3L, TGFBR3, APRT, UCP2, TMEM187, TEX264, UTY, NEDD8, PPIA, RPS15A, SNRPA1, SNX17, ARPC3, MTERF3, RPLP0, EIF3D, DGKZ, MAIP1, PARP14, CCRL2, MIMS1, STARD9, CAMKK2, MIS18A, NDUFA7, LINGO2, PIK3R2, TMEM230, VIRMA, NUDT2, SENP1, RPS14, ARL10, LAMTOR5, CARD6, COX17, ATRAID, RAB5IF, TIPE2, FBXO42, DYNLL1, MT1X, KDM1A, ARRDC1, RGCC, DOCK4, NOMO1, ZNF746, NMD3, ENO1, GADD45GIP1, GTF3A, MGAT2, DHX16, CYSTM1, UBAP1, RNASE1, PPP5C, APPL1, TMEM86A, UBXN2A, NUS1, HCFC2, UBXN11, RIOK2, SCD, ALDH18A1, HDGF, TNFAIP2, SEMA4C, BCL6, TIMP2, MIF4GD, IGF1, ATP5PB, AEBP2, NAE1, COMMD8, RPS6, FABP5, LRRC61, MTHFD1L, CAST, COX7C, MLLT11, MALSU1, CAPG, DZIP3, RPS24, PPP2R5E, UTP23, MYL12A, MPND, PEBP1, PPP1R35, COMMD4, STK4, UQCRC1, ZFPM1, CCL4L2, ISG20, UCK1, RPL23, TSPAN13, SERF2, PAM16, TULP2, WDFY3, SRP14, GLA, FBXL2, TXN, B3GALNT2, UBC, ZNF251, PIM1, RTN4, PHF23, PRAM1, XPNPEP1, CEP135, BASP1, MED16, PNPT1, RIT1, CRBN, AFF3, CARD16, CAT, AK2, TXNDC17, BANK1, MGMT, SGMS1, NEDD4L, UBE2W, CEP83, PUS7L, CCDC12, ATP13A3, RPL11, PLA2G2D, CNTRL, ZMAT2, GBP1, NINJ1, WTAP, SPRED1, TKT, HEATR5B, PRNP, DDX60L, BCCIP, CNOT10, MS4A7, NDUFV1, ITGB8, TGFBI, TNRC6B, SLCO3A1, PPIF, NDUFB7, BACH1, SPECC1, CEP290, ELL, COQ8A, LILRB3, ZNF568, MEA1, SPIDR, MRPL37, LACC1, FUOM, PGM3, REL, WIPF2, POLR1F, DDX23, PRKACA, MAGT1, UBTF, ARMC10, DYRK3, HERC1, LAGE3, HDHD3, ACSL5, GPR34, ELOB, STX8, GSTK1, SRSF1, TNK2, ATP5MC2, MRPL17, TELO2, LTA, TSNAX, SSBP1, SLAMF8, TMED3, NEIL2, SSR4, TSR3, KLRB1, TICAM2, SNU13, GSTP1, MMP14, RPS4Y1, TNFRSF12A, CCL3L1, VPS16, CLNS1A, ZNF468, H2AJ, NPM1, RALGAPA1, GNA11, CHCHD7, CWC15, PET100, ZNF134, IL12RB1, ZSCAN9, NDUFB11, H2BC15, ZNF91, DYNC2I1, TMEM135, PMF1, DLEU7, ME2, DDX41, RPS29, DYRK2, C1D, DYSF, TTC7B, TPD52, ANKRD13C, LST1, CD99, PDHB, TIPIN, NACA, MAP1S, GPR82, CBX5, ARHGAP6, RNASET2, DCAF12, ARHGDIB, ELK4, COXFA4, SUPV3L1, LDAF1, C1QA, TOM1, HOXA3, DNASE1L3, CALR, TUBGCP5, KCTD6, CKAP5, TSTD1, NIBAN2, BSCL2, DHRS3, GPI, THOC1, ZNF621, SELENOS, HAUS3, SLAMF7, C4orf33, CD40, SLC66A3, SNRPN, TIFAB, DNAJC6, RPS6KC1, PPP4R3B, IFT22, ZNF267, MSRB2, VENTX, RBM12, WDR83OS, SMPDL3A, TRMT11, ATP5F1B, ZBTB7B, COX8A, COQ9, TTC13, TMEM160, METTL4, AP2S1, AGPAT1, MT-CO2, SNRPD2, DNASE2, ATF6B, LPL, TALDO1, COQ3, NPM3, TTC7A, COPZ1, MYL6, LGALS3BP, COX5A, NUMB, EXOSC9, ATG2B, HNMT, ABCC4, IL2RG, GOLPH3L, APBB1, COG6, TOMM40L, MRPL51, NCF2, FXYD7, ANKRD23, RBM3, ISG15, ALPK2, DAB2, BLVRB, TNFAIP6, MMP19, NBN, RPLP2, IL1B, TMEM219, TSEN54, MOSPD3, RPL8, SPSB3, DTD1, YEATS2, STK17B, SAMD12, RBL2, CCP110, HERC6, RNF168, ATP5F1D, CEP20, SH3BGRL, AK8, LGALS3, NUPR1, FAAP20, POGLUT1, NAMPT, RPS4X, FGR, BST2, PEX3, STX2, SQSTM1, PDE4B, IER3, NAAA, RILPL2, C1orf21, NBAS, BBLN, C1QBP, TERF1, PRRC1, RPTOR, ZNF829, MTR, C9orf72, TMEM39B, PYCARD, BTN2A1, ECSIT, SCIMP, LSG1, HEMK2, PHPT1, AMOTL1, PIK3AP1, NDUFS7, RPL21, WDR54, NLRC4, DENR, RPS2, CCL7, VDAC2, KCNJ15, CD69, ZNF584, IVNS1ABP, BHLHE41, PGAP1, C5orf22, SLC25A38, FUNDC1, IFT25, C1orf56, SCP2, MZT2B, C1GALT1C1, TBC1D16, RACK1, CREBBP, CDC42EP2, COX14, RPL28, COXFA4L3, EIF2D, THOC2, ATIC, AP1B1, IDH1, IL24, IGBP1, SLC7A8, CPM, OPTN, RPS3A, DPP4, GADD45B, CFAP96, RPL18, RBX1, SIPA1L1, IL10, RREB1, S100A10, C1orf35, RPAIN, NOA1, CS, FCHO2, CHLSN, UGGT1, NEK10, GGA3, PPDPF, CMKLR1, EEF2, PHAX, RPL36, NAALADL2, BRK1, MED10, PARL, PHACTR1, CRY1, SET, RPS11, IRAK3, TEFM, CXCL3, NSMF, CACYBP, RPS27A, GPANK1, LMAN1, SEC22B, CCT5, PDIA3, ZNF45, GJB2, ARRDC3, TAX1BP3, KPNA6, CYTH1, PRKCQ, PCIF1, PLAUR, EEFSEC, TLR4, SLX9, SND1, VPS72, CCDC134, SF3B3, SPATA21, RPL10, TEX22, PRDX2, THBS1, NCBP3, SLCO2B1, SMAP1, EXOSC4, PLIN5, AKTIP, GCC1, ERH, SMYD3, PAPSS1, CEACAM3, S100A13, RCN2, COASY, MED29, RPS17, NR1H3, DDX46, SLC33A1, ACAA2, MIMS2, ATXN10, AP2M1, CD83, MPZL3, ZDHHC13, TOX2, GLUL, TRAPPC5, KYAT3, SNRPE, MOB3C, PPA2, ELP1, MFNG, MT2A, OASL, TRIM47, TBC1D31, RCAN1, PAIP1, RASSF3, CHCHD2, RPS27, SERINC3, ERP29, DNAAF1, ETV5, CD320, CD72, FLVCR1, MYH11, PPP1CA, NDUFB2, HCAR3, NICOL1, PLXNA1, DIAPH2, SLC2A5, NDUFB10, ATP2B1, OGFR, SOD2, PNRC1, OST4, MAN1B1, FAN1, MCM5, TMEM70, PPCDC, C1orf54, COMMD3, CCNK, PCBP3, HCAR2, RAB31, RNASEH1, FBP1, URI1, MACROH2A1, SNX2, P2RX4, EMC9, MT-ND3, RPL9, LIMK2, SF3B6, NUP214, CSDE1, WDR83, LCP2, ZNF107, BANF1, PRKCSH, PJA2, CORO1A, RBM38, LIMD1, NUFIP1, APOLD1, ZNF347, MAP4K4, ITGB7, CASS4, HS1BP3, PCNT, NRP2, HSDL2, ARL8B, MAF, ATP6AP1, INAFM1, WARS1, A2M, EID1, APEX1, DCSTAMP, SH3BGRL3, IQCB1, RPL10A, HMGN2, RPL24, B4GALT7, BAZ1A, PPHLN1, STEAP4, SARAF, HES4, TP53BP1, SLC25A3, MT-ND2, WDFY2, TFPI, ARMC2, GOT2, KCTD12, RNF25, NUDC, CA13, ALDOC, STK39, TMEM167A, GUK1, EHD1, NAV1, PPP1R3E, KLC1, VAV1, DPYSL2, C8orf33, CHRM3, WDPCP, FAM8A1, BMS1, GPATCH2, LEMD2, MDH1, ATP5F1E, RNF8, KLHL28, UCHL5, VDAC3, PRPF38B, NUTF2, ESYT1, RWDD1, B3GALT6, ETS2, OXA1L, BOLA3, CYBB, RPL12, CIB1, ATR, SEC11C, SLC67A2, RPL14, AP3S1, FHIP2A, GABPB2, MPZL2, GPAA1, GPATCH4, SMC3, PID1, TNFRSF9, GBP3, EXTL2, SAR1A, CNPY2, HGS, TMED10, NDUFA11, INPP5B, CD59, EIF3G, SACM1L, TMEM256, ST6GALNAC4, NAA20, USP12, PDIA6, USP47, TGM2, SRSF7, EOGT, HIKESHI, CDC42EP3, TVP23A, EIPR1, LINGO1, RPS5, SSBP3, MORF4L1, ACADVL, RPS12, NECAP2, LAMB3, PHB1, CEBPZOS, SNRPG, NKTR, CDC40, ATP13A1, PHF13, EIF4EBP1, ATP5IF1, ZNF736, PPARG, RRAGB, RPS28, OGDH, SLC39A4, AGFG1, EIF3F, USP37, NACC2, KANSL2, HMCES, NSA2, POLR2I, TYMP, DDX54, KCTD9, CD48, PLAAT4, PRR16, LRIG2, GATM, BBS1, SYTL3, TXNL4A, PGCKA1, ENOPH1, NDUFS4, SNTB1, STT3A, HTT, RNF113A, HSPA5, CPD, TOMM7, DNAJC1, MFSD2A, LSM5, CALM1, DMTF1, PLIN2, FAM229B, TSLIG3A, IL3RA, RALGAPA2, TUBGCP2, PALLD, MICA, MCUB, RNF13, ALDH1A1, POLM, UTP11, SNRPC, EIF4B, SNX5, LSM3, PLEKHB2, HELZ, ANKIB1, ARL6, MCM3, APOC1, CLEC4E, RPS13, TNIP3, RETREG1, CEP89, SPACA6, SFI1, TLR2, PIGC, SAP30, ARFGEF2, ACADM, SPAG9, NECTIN1, NFATC1, CCNG2, NDUFA12, IFRD1, IDH3G, UQCRH, KIFAP3, GPATCH11, LETM1, PRAF2, CFLAR, NPHP3, EXOSC8, ALDH9A1, RFK, SERBP1, ZNF473, PTMS, SNRPD1, PYROXD1, ACAD11, ATPAF1, MRRF, BEX5, CCL4, COPS3, BZW1, PCBP2, SEC22C, RBAK, GMFG, SEC23A, ACSL1, MIIP, GPALPP1, KDM6B, ITGA4, PTRH1, TANK, UBD, ERO1A, DNAJB11, MTLN, ZNF540, GAPDH, TSFM, B4GALT5, CETP, TRAPPC1, TOR2A, SSR3, UQCR11, PFKFB4, XAF1, FMNL3, EBNA1BP2, PHTF2, CCDC106, TMEM179B, IDO1, KYNU, CLEC2B, KDM4C, DENND4C, NAA15, GIMAP6, MAD1L1, RPL27, RPL37A, ASB3, TMED8, TMPO, NPAS2, TAF11, HNRNPA1, INHBA, PHYH, FCER1G, HPS4, PTGS2, PIK3CG, RPS25, RPL15, SDC3, SERGEF, QRSL1, SELENOP, COL4A3, ARFIP1, F3, CXCL2, PPP1R7, SDSL, METTL18, TOMM6, CLSTN3, IMMP1L, VMA21, KHDRBS2, RC3H2, UCHL3, TNFSF12, GK, GTF3C3, WBP11, MRPL36, PSD4, ACTB, FAU, G0S2, ATP5MG, CCR7, UQCC3, DDAH2, DNAJC17, ELP6, MTMR12, MRC2, RNF6, SMURF2, SEMA3C, SYNJ2BP, FASTKD3, ACP5, LARS1, IAH1, STK3, HDLBP, IBTK, PMM1, RNF20, FKBP14, RHOU, YTHDF2, ANKRD37, MERTK, ACTG1, CSF2RA, RPS9, ELF4, UGGT2, ITM2B, RPS19, ADTRP, DUSP7, NFE2L2, SGK1, RTRAF, FAH, KANK1, RPS8, TMEM132A, RPL13A, COX6B1, SLC25A36, MBOAT2, EGLN3, ZNF276, CHI3L2, RDH11, ARL4C, TUBA1B, AIF1, ZNF69, RTKN2, BICD2, PFDN5, TMEM67, PPP1R9B, AP4M1, GM2A, FAM234A, PPP4R2, MNAT1, ZRSR2, HMGB2, DHRS4L2, FIBP, MYL6B, RPL31, CWF19L2, IRAK1BP1, MBOAT7, CEBPZ, FIP1L1, RPS23, ALDH1A2, PDPR, ATP5PF, CUEDC2, UTRN, HSP90B1, CASP1, CTDP1, TNNI2, GNG2, VMO1, HMGB1, SLC2A6, GPN2, RPL32, TRAPPC6B, TMEM154, SLC25A37, DOK2, ACTR6, CSF2RB, SLC66A2, GMPPA, SLIRP, WDR11, COPS9, TMEM243, SLC10A3, DNAI2, IQSEC1, TBXAS1, ZFP91, CDK1, SMG6, GRAMD1A, ARFIP2, ARV1, CERS2, RPL26, APOE, BCL2A1, PRDX3, C5orf24, CRTAM, ADD1, MIA2, DDRGK1, NOP2, ASB2, SMAGP, PMPCB, L3MBTL2, CST3, UBE2V2, CXCL1, MRPL16, RPL5, CLIC1, SLC25A46, BCAS2, HCK, CCND2, SPRYD4, ATP5F1A, CXCL8, TOMM5, ECT2L, PRDX6, KIAA0753, RABGEF1, EVI2B, FAM24B, SORD, CYFIP1, EEF1A1, PPP1R14B, RAD54L2, RPL41, RNASE6, ARL1, MADD, TRAF1, ENPP2, TIMM10B, TRIM33, CLEC10A, EIF3E, LSM2, ELMOD2, ZBTB48, BAALC, DTX3L, MTRES1, ECI1, SUN1, ABHD10, PYGL, MARCKS, KLF16, DSN1, LRP1, DAG1, FAM135A, CDKN1B, RPL7A, STAC, PREX1, NDUFS5, GNL3, MTOR, MAPRE1, CNOT4, LIF, MRPL27, SDC2, SRPK2, EMC7, MT-ATP6, TMEM141, PGPEP1, TKTL1, CXCL5, SERPINB6, SH3RF1, LYN, ODF2L, N4BP1, RPL6, IARS1, HILPDA, SNF8, DMAC1, UBQLN1, TNIP1, SLC26A5, COQ5, ADK, TFB1M, CTSC, CTIF, PTGDS, MRPS21, HERC3, CLEC2D, RPL35A, RPL35, MT-ATP8, LRCH1, ARF6, FCER2, RPS20, ESF1, EXD3, HIGD2A, FCN1, TMED9, GNLY, DCTN1, MLX, TIPARP, BTNL8, FTL, PSMA6, ESYT2, RBBP7, MMP24, NFKB2, RPL13, EIF4A1, CCL3, NAA38, TTC3, FPR1, DHX57, PDE4DIP, SYNGR1, ZBTB14, ZNHIT1, PPWD1, ANXA1, YBX1, BPNT2, TUBA1A, RPS7, MED27, TADA3, ITGB1, CRLS1, LNX1, BNIP3, RPL19, PUSL1, MBNL2, TPGS1, EIF4G2, METTL2B, SMPD4, NIBAN1, ANXA5, SURF1, SLC16A7, DENND1B, PARK7, SREK1IP1, RUFY1, TOP1MT, CMC1, TIMD4, TAPT1, KDELR2, ZNF165, ERLIN2, SELENOW, TMEM184C, TXLNB, UQCR10, ENO2, PRKX, CALM2, PPP1R15A, NME2, PGAM1, PPP1R18, CCT2, PAK1IP1, URB1, HIPK2, SLC3A2, RNF31, FXYD5, AGA, ZNF778, BIN2, EIF3I, GLCCI1, ZNF438, TNFRSF10B, KDM5A, KLHDC1, EPM2A, GATAD1, EEF1G, HK2, IFNG, RERE, TXNRD1, WDR7, MAGOH, RPL17, TAF10, NEURL3, DHX58, GNAI2, SDHA, IPO5, NCKAP1L, UBA52, WDR70, EIF2S2, CPQ, MRPL19, RPL7L1, CLYBL, WRNIP1, RPL30, RIPOR2, NABP2, MXD1, OSER1, TAP1, RRP15, KTI12, NAXE, PRXL2A, FAM162A, NDUFB5, NECTIN2, TBC1D4, ARHGAP18, NDUFC1, GOLGA8B, SAP18
